Paper: PMC4499815
Source: Rummagene, which extracts columns of genes from supplementary tables. Genes are given as human symbols even where the study used another organism, and not in the table's order.

Column: srep12068.nxml--Unnamed_0
Caption: were significantly associated with pulmonary complications in the discovery population following (P < 0.05; **Table 2**)  Results from top genetic variants associated with post-operative pulmonary complicationsGeneTRAF2MAP2K4MAP3K5TNFDAXXTNFRSF1B
Genes (6): MAP3K5 TRAF2 TNFRSF1B TNF DAXX MAP2K4
